Paper: PMC9851808
Source: Rummagene, which extracts columns of genes from supplementary tables. Genes are given as human symbols even where the study used another organism, and not in the table's order.

Column: v1.xml-Table_2-Formulation_code; v1.xml-Table_3-Code; v1.xml-Table_9-Formulation
Genes (11): ATP5PF F10 F11 F12 F2 F3 F5 F7 F8 F9 MAMLD1

Column: v1.xml-Table_4-Code
Genes (8): ATP5PF F10 F2 F3 F5 F7 F8 F9
